Paper: PMC12461577
Source: Rummagene, which extracts columns of genes from supplementary tables. Genes are given as human symbols even where the study used another organism, and not in the table's order.

Column: v2.xml-Table_2-EV_cargoes_from_control_siRNA-treated_HESCs
Genes (14): ADAMTS1, GJA1, IGF2, IGF2R, IGFBP7, ITGB1, LOXL2, MMP1, PDCD6IP, PKM, TGFBI, TIMP2, TIMP3, VAT1

Column: v2.xml-Table_3-Gene_name
Genes (17): ADAM10, ADAMTS1, ADAMTS5, ANGPT1, ANGPT2, ANGPTL2, DCN, GJA1, IGF2, ITGB1, LOXL2, MMP1, MMP14, MMP2, MMP3, TIMP2, TIMP3

Column: v2.xml-Table_4-Gene_name
Genes (9): CDC42, EIF2S3, EIF4A1, ERBB4, IGF2, IGF2R, IGFBP5, IGFBP7, TGFBI
